Gene lists read by software from the paper's tables and supplementary files (Rummagene). Names were converted to human gene symbols, whatever the organism studied; row order is not kept.

Genes (17): ALDH7A1, CAD, CHRNA4, DHFR, FOLR1, GAMT, GATM, KCNH2, KCNQ2, MTHFR, NT5C1A, POLG, PRRT2, SLC2A1, SLC6A8, STXBP1, TPP1
Column: NRR-21-195.nxml-Table_1-Gene

Paper: PMC12094548
